Source: Rummagene, which extracts columns of genes from supplementary tables. Genes are given as human symbols even where the study used another organism, and not in the table's order.

Genes (19): SLC17A2 ADCY2 ADAM18 HBG1 H2AC14 MOGAT1 MUC15 CALML3 RAB25 SCNN1B AGR3 GPC5 APCDD1L MSLN DCT LY6H TRIM72 B4GALNT4 CHGB
Column: mmr-22-02-0819.nxml--Gene
Caption: The top 20 genes whose expression levels were related to SALL4 are listed in **Table II**  List of top 20 genes that are related to SALL4 gene expression in ccRCCAGR3RAB25CHGBSCNN1BAPCDD1LMUC15HBG1GPC5CALML3LY6HDCTSLC17A2HIST1H2AJMSLNLB4GALNT4ADCY2MOGAT1ADAM18TRIM72MSLN

Paper: PMC7339774
